Paper: PMC10874441
Source: Rummagene, which extracts columns of genes from supplementary tables. Genes are given as human symbols even where the study used another organism, and not in the table's order.

Column: 41368_2023_265_MOESM7_ESM.xlsx-Sheet1-Supplemental_Table_4_Significant_Mutation_Gene_List
Genes (95): ABHD17A, ACE2, ACSM2B, AHNAK2, AKAP13, ANKRD18B, ATP6V1C2, BCAS3, BRAT1, BTBD1, C12orf42, CADM3, CAMK2D, CASP8, CCDC77, CD58, CDHR5, CDKN2A, CHIA, CLMN, COG7, COPE, CTU2, CYP51A1, DNAH8, DSC2, E2F3, ECM1, ETS2, FOLR2, FRMD8, GALNTL6, GC, GLI2, GPR20, GPRC5B, HLA-DQA1, HRNR, HS3ST6, INCENP, IQSEC2, IRF3, JMJD1C, KCNK5, KLK4, KRT2, KRT38, KRTAP4-11, LARP4B, LILRB4, LYNX1, MAN2B2, MC1R, MDGA2, MED30, MMP9, NEK2, NETO1, NOX4, P2RX3, PBX1, PCDHB10, PCF11, PCSK1N, PEX5L, PLA2G4C, PRSS33, PTGFRN, RAD21, RDH13, RFPL4A, RFPL4AL1, RRBP1, SCO2, SENP5, SLC26A3, SLC39A4, SPATA16, SUFU, TAF1B, TAF2, TBC1D25, TP53, TRA2B, TRIM51, UMODL1, VCX, WNT2B, ZBTB25, ZNF3, ZNF530, ZNF653, ZNF674, ZNF765, ZNF841

Column: 41368_2023_265_MOESM8_ESM.xlsx-Sheet1-Supplemental_Table_5_List_of_Genes_with_Potential_Therapeutic_Targets
Genes (20): ACE2, CASP8, CD58, CDKN2A, CHIA, CYP51A1, ETS2, FOLR2, GPR20, HLA-DQA1, IRF3, JMJD1C, KLK4, LILRB4, MC1R, NEK2, NOX4, P2RX3, PLA2G4C, TP53

Column: 41368_2023_265_MOESM9_ESM.xlsx-Sheet1-Supplemental_Table_6_Immune-related_Gene_Mutations
Genes (47): ADM, BMP1, BMP5, BMP8A, BMP8B, CALCB, CAT, CCL4, CGB8, CHGA, CHGB, CLEC11A, CSF1, CSPG5, CXCL12, EPO, FGF14, FGF8, FLT3LG, IFNA17, IL16, IL1RN, IL33, IL36A, JAG1, JAG2, KL, LTBP1, LTBP2, NPY, NRG1, NRTN, PDGFA, SEMA3A, SEMA3B, SEMA3D, SEMA3E, SEMA4B, SEMA4C, SEMA5A, SEMA5B, SEMA6D, SEMA7A, TNC, TNFSF11, VEGFB, XCL1

Column: 41368_2023_265_MOESM12_ESM.xlsx-Sheet1-Unnamed_5
Genes (6): CASP8, CDKN2A, GLI2, HS3ST6, RFPL4A, TP53
